Paper: PMC10323903
Source: Rummagene, which extracts columns of genes from supplementary tables. Genes are given as human symbols even where the study used another organism, and not in the table's order.

Column: djad046.pdf-3-Unnamed_0
Genes (9): KRAS, TP53, PIK3CA, CDKN2A, APC, SMAD4, ARID1A, IDH1, ATM
